Paper: PMC3333766
Gene lists read by software from the paper's tables and supplementary files (Rummagene). Names were converted to human gene symbols, whatever the organism studied; row order is not kept.

Column: gb-2011-12-10-229.nxml--Gene
Caption: approach is now being used to study host genetic susceptibility to infectious diseases (Table **2**)  Host susceptibility genes identified by GWAS studiesMICBPLCE1CFHABOHBBNOD2RIPK2HLA-DRTNFSF15C13orf31-CCDC122-HLA-BHLA-CHLA-DP
Genes (11): ABO, CFH, HBB, HLA-B, HLA-C, HLA-DPB1, MICB, NOD2, PLCE1, RIPK2, TNFSF15
